Paper: PMC11745758
Source: Rummagene, which extracts columns of genes from supplementary tables. Genes are given as human symbols even where the study used another organism, and not in the table's order.

Column: js9-111-0346.nxml-Table_1-GTEXv8_whole_blood
Genes (23): ABL2, CD36, ERAP2, FPR1, GBP3, ICAM5, IL17RC, IL18RAP, INPP5D, IRF6, MAP2K6, NUP43, OASL, PML, PPP2R5D, PSMA4, PSMD13, PSMD2, RELT, RHOU, TNFSF12, TNFSF13B, YWHAZ

Column: js9-111-0346.nxml-Table_2-Gene
Genes (21): CA1, CNTFR, CSF1R, CSF2RB, ERAP2, GBP1, GBP2, ICAM5, IFNAR1, IL16, IL18R1, IL1RAP, IL20RA, IL33R, LIFR, MMP9, RELT, RPS6KA1, STAT6, TNFSF12, UBE2N

Column: js9-111-0346.nxml-Table_3-Gene
Genes (5): ERAP2, ICAM5, OCA2, RELT, TNFSF12

Column: js9-111-0346.nxml-Table_5-Gene
Genes (5): AP4M1, H6PD, NPTXR, NT5M, STX7
